Paper: PMC10782385
Source: Rummagene, which extracts columns of genes from supplementary tables. Genes are given as human symbols even where the study used another organism, and not in the table's order.

Column: Table_1.xlsx-Supplemental_Table_14-Supplemental_Table_13_RNA_differential_expression_of_human_glioblastoma_samples
Caption: brightfield on a Zeiss AxioScan.Z1 using a 20x objective. Antibodies are detailed in the **Supplemental Antibodies Table**  Click here for additional data file
Genes (123): ADAM12, BATF2, BGN, BHLHE40, BMP1, BPGM, CASP7, CAV1, CD274, CDH2, CNP, COL12A1, COL1A1, COL1A2, COL3A1, COL4A2, COL5A1, COL5A2, COL6A2, COL6A3, CSNK1A1, DCN, DHX58, DPYSL3, ECM1, ERRFI1, EXT1, FAM162A, FAP, FAT4, FBLN1, FBN1, FGFR1, FLNA, FRZB, FSTL1, FZD1, FZD8, GLIPR1, GMPR, GNB4, GSK3A, HERC6, HLTF, IFI35, IFIT2, IGFBP4, IL15, IL15RA, IL18BP, IL2RB, INHBA, IRF9, ISG15, ITGA5, ITGB5, ITPR3, KREMEN1, LAMC1, LAP3, LATS2, LOXL1, LRP1, LRRC15, LUM, LXN, LY6E, MEST, MMP11, MMP14, MMP2, MSX1, MVP, MXI1, MYH9, NDST1, NFATC4, NOTCH2, OAS3, PARP9, PCDH18, PCDH19, PCDHB16, PCDHB3, PCDHB4, PCDHB9, PDE4B, PDGFRB, PLAC8, PMEPA1, PNP, POSTN, RTP4, S100A4, SDC1, SDC2, SERPINH1, SFRP2, SFRP4, SLC6A8, SLIT2, SMARCD3, SNAI2, STAT1, TAP1, TCF7L1, TDRD7, TGFB1, TGFB3, THBS1, THBS2, TIPARP, TMEM140, TMEM45A, TNFSF10, TPBG, TRIM14, TRIM25, UBE2L6, VEGFC, WNT11, WNT5A, WNT7B
